Paper: PMC7486635
Gene lists read by software from the paper's tables and supplementary files (Rummagene). Names were converted to human gene symbols, whatever the organism studied; row order is not kept.

Column: BMRI2020-9081852.nxml--Gene_symbol
Caption: following equation: risk score = (−0.5814)∗VPS28 + (−0.4078)∗COL17A1 + (0.3795)∗HSF1 + (−0.4378)∗PUF60 + (−0.1876)∗SMOC1 (**Table 2**)  Five prognostic genes significantly associated with OS with breast cancer patientsVPS28COL17A1HSF1PUF60SMOC1
Genes (5): HSF1, COL17A1, VPS28, SMOC1, PUF60
